Paper: PMC11586597
Source: Rummagene, which extracts columns of genes from supplementary tables. Genes are given as human symbols even where the study used another organism, and not in the table's order.

Column: JIMD-47-1175.nxml-TABLE_1-Gene
Genes (5): ASL ASS1 CPS1 NAGS OTC
